Source: Rummagene, which extracts columns of genes from supplementary tables. Genes are given as human symbols even where the study used another organism, and not in the table's order.

Genes (20): APOL3 B2M CHAD CHI3L2 CTSL HBA1 HBB HBD IGFBP6 PEBP4 PIGR PPIA PTGDS SAA1 SELENBP1 SH3BGRL3 SIPA1L3 TBC1D1 THBS1 TPM3
Column: v1.xml-Table_2-Symbol

Genes (18): A2M ALB APOA1 APOL3 COL2A1 DEFA1 FKBP5 GOLM1 GSS HNRNPA2B1 NES NKPD1 ORM1 ORM2 POSTN SERPINA1 VIM YWHAB
Column: v1.xml-Table_3-Symbol

Genes (17): ALB ALPL CFHR2 H3-3A HBA1 HBB HBD HP MMP3 NES ORM1 POSTN PSMA3 PZP SERPINA1 SIPA1L3 YWHAB
Column: v1.xml-Table_5-Symbol

Paper: PMC6875635
